Paper: PMC4636410
Gene lists read by software from the paper's tables and supplementary files (Rummagene). Names were converted to human gene symbols, whatever the organism studied; row order is not kept.

Column: peerj-03-1284-s001.doc-0-Down-Regulated_Genes
Caption: groups by GEO2R revealed that 49 genes were differentially expressed with adjusted p-value <0.05 (**Table S1**)  Differentially expressed genesForty-nine genes were differently expressed between normal and DN samples with adjusted p-value <0.05. The genes are sorted by log2 of fold change (LogFC)  Click here for additional data file
Genes (33): PLA2R1, PLCE1, C1orf21, FRY, CLIC5, VEGFA, MME, NEBL, HSPA12A, THBS1, SEMA5A, TYRO3, GAS1, PAM, BMP2, DPYSL3, DPP6, GMDS, PTPRO, FOXC1, ST3GAL6, HOXD1, AIF1, MGAT5, F2R, F3, FGF1, CDS1, CRIM1, PTPRD, IQGAP2, TNNC1, THSD7A

Column: peerj-03-1284-s001.doc-0-Up-Regulated_Genes
Genes (15): CHRNE, CYP2C8, POU2F2, HYAL1, EGR2, SLC9A7, RFC4, CEP152, TUBB4A, UGT2B17, ADORA2B, XPNPEP2, ITGB1, FUT6, LCN1
